Paper: PMC11971781
Source: Rummagene, which extracts columns of genes from supplementary tables. Genes are given as human symbols even where the study used another organism, and not in the table's order.

Column: 12967_2025_Article_6374.nxml-Table_2-Gene_1
Genes (5): SNAI1 CDK4 STAT3 ALDH1A1 BAX

Column: 12967_2025_Article_6374.nxml-Table_2-Gene_2
Genes (10): PLS3 CUL1 CASP8 PRKCB VIM MAPK3 JAK2 CDK6 CDKN1C ALDH1A1

Column: 12967_2025_6374_MOESM2_ESM.xlsx-Table_S1-Gene
Genes (31): CCND3 STAT3 PROM1 PLAU HDAC4 CASP8 JAK2 BAX CDH1 EZH2 HDAC6 RAC2 CCND1 PLS3 CDKN1C CCNE2 RB1 CDC7 CUL1 PALB2 ALDH1A1 RELA VIM B2M NOTCH1 CDK6 CDK4 DUSP5 CDKN1A SNAI1 CDKN2C

Column: 12967_2025_6374_MOESM2_ESM.xlsx-Table_S2-Gene
Genes (31): PRKCB MYC TGFBR2 SETBP1 TNFSF10 NOTCH2 SMAD3 DUSP5 CAPN2 PBRM1 GZMB STAT3 MAPK9 ATRX EZH2 CDC7 CARD11 PIK3CG CCND2 MMP9 CASP7 GSK3B E2F5 VHL CD14 PRKAA2 ID2 PHF6 SMAD4 CDC25B PLCB1

Column: 12967_2025_6374_MOESM2_ESM.xlsx-Table_S3-Gene
Genes (158): WEE1 MAP3K20 MAPK1 SMARCB1 MCM5 HMGA1 BMP2 NOTCH2 SOCS2 PTTG2 IKBKB GSK3B PRKAR2B COL24A1 SFRP2 AKT2 EPOR IGF1R MTMR14 POLR2J HHEX BID POLD4 NRAS MLLT3 IFNG H3-5 MYC NF1 NSD3 PLCG2 PBX1 HDAC4 CDC25B PIM1 EZH2 ASXL1 CCR7 OSM IKBKG VHL RAD21 RASGRF2 IL2RA NFKBIZ THEM4 DUSP8 BRCA1 PRKAA2 GADD45A SETBP1 FLT3 KDM6A FOXO4 COL4A5 PPP2CB ETS2 PIK3R2 H3C10 FGF3 PPP3CB SMC1B TGFBR2 PIK3CG PTEN PPP3R1 PRKCG TSPAN7 MAP2K2 NFE2L2 CARD11 MDM2 CCND2 H3C2 FGF6 RELA TMUB2 TBL1XR1 EPHA2 PLAU TGFB1 RB1 GNAQ SRSF2 RBX1 SOS1 TSC1 MCM4 FZD9 POLD1 PRPF38A PDGFRB H3C8 WNT10A SETD2 ATRX DDIT4 CHEK1 MAPK9 ZBTB16 JAK1 SKP1 ATR FZD3 CCND3 NOL7 GATA1 CACNA1D NSD2 SHC4 CDKN2D FAAP24 CDC7 FANCL TCF3 JAK2 IL1R2 DUSP5 E2F5 LAMA5 ARID1A TFDP1 NFKB1 KAT2B CDK2 EGF FAS SYK SOCS1 FANCB BCL2L1 PDGFRA MAP3K14 BRAF IL3RA CCNB1 LEPR PIK3CA STK11 PTCRA VEGFD RAC2 HSP90B1 HELLS AKT1 KMT2D PIK3R1 HDAC6 UBB CDKN2C STAG2 TET2 RASGRP2 PIK3CD BAP1 MMP9 MAP2K6 GZMB

Column: 12967_2025_6374_MOESM2_ESM.xlsx-Table_S4-Gene
Genes (33): HDAC1 FCF1 SETD2 CDH1 GSK3B CASP12 HDAC6 NSD2 ZKSCAN5 TBL1XR1 TSPAN7 AKT2 EZH2 TGFBR2 CDC7 NRAS SMC1A ITGA2 CDKN2D KAT2B GZMB FZD9 VEGFD SKP1 BCL2A1 FANCB GATA1 PBRM1 RBX1 MAP3K14 PIK3R2 PRKAA2 PML

Column: 12967_2025_6374_MOESM2_ESM.xlsx-Table_S6-CTC_Biomarker
Genes (5): CDK4 CDKN1C PALB2 DUSP5 STAT3
